Paper: PMC8765667 (part 6 of 7)
Gene lists read by software from the paper's tables and supplementary files (Rummagene). Names were converted to human gene symbols, whatever the organism studied; row order is not kept.

Column: pbio.3001065.s010.xlsx-DEGs_Q_0_05_SCV_37C_Mck_37C-ID
Caption: 37 or 40°C derived from 3 independent donors (Figs 5 and S1–S4, S1 and **S3**)  RNA-Seq data analysis for Mck-treated or SCV2-infected respiratory tissues at 37°C.Mck, mock; RNA-Seq, RNA sequencing; SCV2, SARS-CoV-2.(XLSX)  Click here for additional data file
Genes (1472): ABCA2, ABCC10, ABCD4, ABCE1, ABHD14B, ABHD8, ABL2, ABTB1, ACADVL, ACAP3, ACHE, ACO1, ACSBG2, ACSL1, ACSS1, ACTN1, ACTN2, ACTR1A, ACTR1B, ADAM8, ADAR, ADCY6, ADGRG1, ADM5, ADRM1, AEBP2, AEN, AFF4, AGAP3, AGFG2, AGO2, AHCTF1, AHDC1, AIM2, AK1, AKAP9, AKR1A1, ALDH16A1, ALG1, ALKBH5, ALPK3, ALS2CL, AMOT, AMOTL2, AMPD2, ANAPC11, ANAPC2, ANG, ANGPT2, ANKK1, ANKLE2, ANKRD1, ANKRD12, ANKRD13D, ANKRD33B, ANKRD52, ANKRD65, ANKRD9, ANKS3, ANKS6, ANO8, ANPEP, AOC3, AP1G2, AP2A1, AP2M1, APEH, APOA1, APOBEC3A, APOBEC3B, APOBEC3F, APOBEC3G, APOL1, APOL2, APOL6, APRT, AQP3, ARAP1, ARAP2, ARF5, ARFGAP1, ARFGEF2, ARG2, ARHGAP21, ARHGAP9, ARHGEF1, ARHGEF38, ARID4B, ARIH1, ARL2, ARL5B, ARL9, ARMC6, ARRB1, ARRDC1, ARRDC3, ARVCF, ASB13, ASIC1, ASPSCR1, ATAD2B, ATAD3A, ATF3, ATF7IP, ATG16L2, ATG4B, ATOSA, ATP13A1, ATP13A2, ATP2B3, ATP6AP1, ATP6V1F, AVIL, AZI2, B3GALNT2, B3GNT9, BACH2, BAD, BATF, BATF2, BAZ1A, BAZ2B, BBC3, BCAP31, BCKDK, BCL2, BCL2L1, BCLAF1, BDKRB2, BHLHE41, BICDL1, BICDL2, BLNK, BLTP2, BLZF1, BMAL2, BMF, BMPR2, BPIFB1, BRAF, BRAT1, BRCA2, BRIP1, BRIX1, BTBD2, BTC, BTG1, BTLA, C11orf96, C15orf62, C17orf67, C1GALT1, C21orf91, C2CD4B, C6orf62, C9, CABP5, CACNA1I, CACNG4, CALCOCO1, CALCRL, CAMK2G, CAMSAP2, CAMSAP3, CAPN1, CAPN10, CAPN15, CARS2, CASP1, CASP8, CASS4, CBARP, CBLB, CBX7, CCAR1, CCDC106, CCDC107, CCDC116, CCDC117, CCDC124, CCDC184, CCDC194, CCDC40, CCDC66, CCDC68, CCDC69, CCDC93, CCM2, CCNC, CCNJ, CCNL1, CCNT2, CCNYL1, CCR1, CD14, CD164L2, CD274, CD2AP, CD38, CD55, CD83, CDAN1, CDC14A, CDC42BPG, CDIPT, CDK10, CDK17, CDK9, CDKAL1, CDKL5, CEMIP2, CENPT, CEP250, CEP350, CFAP73, CGAS, CGN, CHD1, CHD2, CHD7, CHD9, CHMP2B, CHPF2, CIAO2B, CIART, CIZ1, CLCN7, CLIC3, CLIP1, CLK1, CLK4, CLPP, CMPK2, CMTR1, CNKSR3, CNST, COG8, COL24A1, COL6A3, COL9A2, COLGALT1, COMMD2, COMMD5, COMT, COPE, COPS2, COPS6, CORO1B, COX14, CPAMD8, CPEB2, CPEB3, CPEB4, CPTP, CREB5, CREBBP, CREBRF, CRIP2, CRNKL1, CROCC, CSF1, CSF3, CSNK1A1L, CSNK1G2, CSRNP1, CTBP1, CTDSPL2, CTSD, CTSH, CTXN1, CUL4B, CUL7, CUL9, CWC22, CXCL10, CXCL11, CXCL2, CXCL3, CXCL9, CYB561A3, CYB5R1, CYB5R3, CYBA, CYLD, CYP27A1, CYSRT1, DAAM1, DAG1, DAPK3, DBNDD1, DCLRE1C, DCP1A, DCTN1, DCTN2, DCTN3, DCTPP1, DDIT3, DDRGK1, DDX54, DDX60, DDX60L, DEF8, DEGS2, DENND1B, DENND4A, DENND5A, DENND5B, DENND6B, DEXI, DGCR2, DGCR6L, DGKQ, DGKZ, DHX30, DHX36, DHX58, DKK4, DLG4, DLX2, DMBT1, DNAAF3, DNAAF5, DNAAF8, DNAH14, DNAH17, DNAJB4, DNAJC25, DNASE1L1, DNASE2, DNM2, DOCK4, DOK4, DOLK, DPEP2, DPP7, DTX3L, DUOX2, DUOXA2, DUS1L, DUSP1, DUSP10, DUSP4, DVL1, DYNC2I2, DYRK1A, DYRK2, E2F3, E4F1, EDN1, EEA1, EGR1, EHBP1L1, EHD4, EIF2AK2, EIF2AK3, EIF4A1, ELF1, ELMO3, ELOB, ELP6, EMC10, EML2, EML3, EMSY, ENDOD1, ENDOG, ENGASE, ENO3, EPC1, EPC2, EPN1, EPN3, EPS8L2, EPSTI1, ERCC6L2, ERN1, ERN2, ERVH48-1, ESCO1, ESF1, ESPN, ESRRA, ESRRG, ETV7, EVA1B, EVI5, EVPL, EXOC3L1, EXOSC4, FAAP100, FAF2, FAM111A, FAM133B, FAM193A, FAM193B, FAM89B, FANCA, FAP, FASN, FASTK, FBN2, FBRSL1, FBXL15, FBXO2, FBXO38, FBXO39, FBXO44, FBXW7, FBXW9, FCGRT, FCSK, FERMT3, FGD2, FGF13, FHIP2B, FHOD1, FIBP, FKBP8, FLCN, FLYWCH1, FMR1, FNBP1, FNDC3A, FNDC3B, FNIP1, FNIP2, FNTA, FOLR1, FOSL1, FOXJ3, FOXO1, FOXO4, FOXP1, FPGS, FRAT1, FRMD3, FRS2, FRYL, FYTTD1, GAA, GABPB1, GADD45B, GADD45GIP1, GAL3ST1, GALNT18, GARIN4, GAS2L1, GAS2L3, GAS6, GBP1, GBP4, GBP5, GCA, GCHFR, GCM1, GCNA, GCNT4, GDF15, GET3, GFER, GGA1, GGT6, GGT7, GHDC, GIPC1, GIT1, GLP2R, GMNC, GMPR, GNA13, GNB4, GORAB, GPAA1, GPATCH2, GPBP1, GPR162, GPRC5C, GPS1, GPX1, GRHL3, GRIN3A, GRIP2, GSDMB, GSK3B, GSN, GSS, GTF2A1, GTF3C1, GTF3C4, GTF3C5, GTPBP2, GTPBP3, GUK1, GULP1, GYS1, H1-4, H2AC13, H2BC15, H2BC21, H2BC6, H2BC8, H3-3A, H3-3B, H3C10, H3C12, H3C6, H4C8, HACL2, HAGH, HAGHL, HAPSTR1, HCFC1R1, HDAC11, HDAC9, HDGFL2, HDX, HECTD3, HELQ, HELZ2, HERC5, HERC6, HES1, HESX1, HEXD, HGH1, HGS, HID1, HIP1R, HIVEP1, HIVEP2, HK1, HLF, HMG20B, HNRNPA3, HOOK2, HRAS, HS3ST2, HSH2D, HSP90B1, HSPA14, HSPA4L, HSPA5, HSPA6, HSPB1, HTR2B, HTRA2, HYCC2, ICAM1, ICAM2, IDH3B, IDH3G, IDO1, IDUA, IFI16, IFI27, IFI35, IFI44, IFI44L, IFI6, IFIH1, IFIT1, IFIT2, IFIT3, IFIT5, IFITM1, IFITM3, IFNB1, IFNL1, IFNL2, IFNL3, IGFBP2, IGFBP7, IKZF3, IL10RA, IL17RC, IL18RAP, IL32, IL4I1, IL6, IL6ST, ILK, INAVA, ING3, INO80, INPP5J, INPPL1, INTS1, INTS11, INTS5, INTS6, IPCEF1, IPO13, IQSEC1, IRAK2, IRF1, IRF2BPL, IRF5, ISG15, ISG20, ITGA3, ITGAM, ITGB8, ITLN2, ITPR1, ITSN2, JAK2, JAML, JMJD1C, JMJD8, JOSD2, JRK, JUN, KANK2, KAT2A, KAT6A, KAZN, KCNH3, KCNN1, KDM4B, KDM6B, KIAA2013, KIF1C, KIF27, KITLG, KLC2, KLC4, KLF10, KLF12, KLF6, KLHDC7B, KLHL17, KLHL21, KLHL22, KMO, KMT2E, KRABD5, KRT86, LAGE3, LAMA2, LAMB2, LAMP3, LAP3, LARP4, LASP1, LATS1, LATS2, LCAT, LCOR, LCP2, LEMD3, LGALS9, LIFR, LLGL2, LMAN2, LNPEP, LNX1, LOC102724428, LOC122513141, LOC128125822, LONRF3, LPIN3, LRIF1, LRP1, LRRC14, LRRC3, LRRC37B, LSMEM1, LSMEM2, LTBP1, LTK, LTV1, LYNX1, LYPD2, LYPLA2, LYST, LZTR1, LZTS3, MACC1, MAF1, MAFF, MAGEF1, MAGI1, MAGIX, MAGOHB, MAML2, MAN1B1, MAN2B1, MAN2C1, MAP2K2, MAP3K1, MAP3K13, MAP3K14, MAP3K3, MAP3K4, MAP4K2, MAP4K3, MAPK3, MAPK8IP3, MAPKBP1, MARCKS, MAST3, MASTL, MB21D2, MBD3, MCOLN1, MCRS1, MCTP2, MCUB, MDM2, MED13, MED16, MED24, MEGF8, MERTK, METTL25B, METTL26, MIB2, MICAL2, MICALL2, MIDEAS, MIER1, MIF4GD, MIGA2, MINDY2, MINK1, MKLN1, MLKL, MLST8, MMP13, MMP25, MMS19, MOGS, MORC3, MOSPD3, MPG, MRC1, MROH1, MRPL14, MRPL28, MRPL34, MRPL41, MRPL55, MRPS26, MRPS34, MSLN, MT2A, MTA1, MTG1, MTUS1, MUC1, MUS81, MX1, MX2, MXD4, MYCBP2, MYD88, MYH14, MYH3, MYO16, MYORG, MYOZ3, MYRFL, N4BP1, NAA15, NAA16, NAA38, NAA40, NAMPT, NAV2, NBEAL2, NBPF10, NCF1, NCF2, NCKAP5L, NCLN, NDUFB10, NDUFB7, NDUFS7, NDUFS8, NECAB3, NEDD4, NEDD4L, NEDD9, NEIL1, NELFB, NEXN, NFAT5, NFIL3, NFKB1, NFKB2, NFKBIA, NFKBIE, NFKBIZ, NHERF2, NHLH1, NHLRC4, NHSL3, NIBAN2, NID1, NIPBL, NLRC5, NLRX1, NME3, NMI, NOCT, NOL6, NOL8, NOP58, NOXA1, NOXO1, NPFFR2, NPHS1, NPM2, NPR2, NPR3, NPRL2, NR1D1, NR1D2, NR2F6, NR3C1, NR4A3, NR5A1, NR6A1, NSRP1, NT5C3A, NT5DC2, NTHL1, NUAK2, NUB1, NUBP2, NUDT16L1, NUFIP2, NUP153, NWD2, NYAP1, OAS1, OAS2, OAS3, OASL, OAZ1, ODC1, OGA, OMP, OOSP3, OPLAH, OPTN, OR2B6, OR52N4, OSBPL7, OSM, OTUB1, OVOL1, OXTR, P4HTM, PACS2, PAFAH1B3, PARD6A, PARP10, PARP12, PARP14, PARP8, PARP9, PATL1, PATL2, PAXBP1, PBXIP1, PC, PCDH1, PCDH17, PCF11, PCGF5, PCIF1, PDCD1LG2, PDE10A, PDE4A, PDE4D, PDK2, PDLIM3, PDP1, PER1, PER2, PER3, PGAP6, PGLS, PGP, PGS1, PHACTR4, PHB1, PHC3, PHETA1, PHF11, PHF20, PHIP, PHLPP1, PHLPP2, PI4K2B, PIDD1, PIGA, PIGQ, PIGR, PIH1D1, PIK3AP1, PINK1, PIP4K2A, PIP5K1A, PKD1, PKM, PKN2, PLA2G4C, PLAAT2, PLAU, PLAUR, PLCD1, PLD3, PLEKHG2, PLEKHJ1, PLIN3, PLK2, PLOD1, PLPP1, PLSCR1, PLXND1, PMAIP1, PML, PMM1, PMVK, PNKD, PNKP, PNPLA2, PNPLA6, PNPT1, PNRC1, POLD1, POLR3H, POLRMT, POMGNT2, POMT1, POR, POU2F2, PPIG, PPIL4, PPM1D, PPM1J, PPM1K, PPP1R12A, PPP1R12C, PPP1R15A, PPP1R15B, PPP1R16B, PPP2R2A, PPP4R1, PPP4R2, PPP4R3A, PPP4R3B, PPP6R1, PPP6R2, PRADC1, PRDX2, PRICKLE1, PRKCH, PRPH, PRR12, PRR36, PRRG2, PRRT3, PRSS36, PSCA, PSD, PSD3, PSKH1, PSMB5, PTBP2, PTCH1, PTGS2, PTK7, PTOV1, PTPN23, PTRHD1, PWWP3A, PYGM, QKI, RAB11B, RAB11FIP5, RAB1B, RAB21, RAB26, RAB30, RABEP1, RABEP2, RABGAP1L, RABL6, RAMP1, RANBP2, RAPGEF2, RASEF, RASGEF1B, RASGRF1, RASGRP3, RASSF10, RAVER1, RBBP6, RBM11, RBM25, RBM26, RBM27, RBM39, RBM48, RBMS1, RBMXL1, RC3H1, REEP4, REL, RELB, RELN, RESF1, RETREG2, RETSAT, REV1, REV3L, REX1BD, RGS1, RHOT2, RHPN1, RICTOR, RIF1, RIGI, RILPL2, RIOK3, RIPK2, RIT1, RLF, RLIM, RND3, RNF103, RNF111, RNF123, RNF144B, RNF166, RNF167, RNF213, RNF215, RNF26, RNPEPL1, RORA, RORB, RPF2, RPS19BP1, RPUSD1, RSAD1, RSAD2, RSBN1L, RSF1, RSRC2, RTP4, RUFY4, SACK1E, SAMD4A, SAMD9, SAMD9L, SAMTOR, SBF1, SCAF8, SCAMP2, SCAND1, SCAP, SCGB3A1, SCLT1, SCNN1A, SCO2, SCRN2, SEC24A, SEMA3A, SEMA4C, SEMA4G, SENP1, SENP6, SEPTIN4, SERF2, SERINC2, SERPINA3, SERTAD2, SETD2, SETX, SFXN3, SFXN5, SGSM2, SH2B1, SH2B3, SH3BP5L, SH3GLB2, SHARPIN, SHD, SHFL, SHKBP1, SIGIRR, SIPA1, SIRPB2, SIRT1, SKIL, SLC12A9, SLC15A3, SLC16A12, SLC16A13, SLC19A2, SLC22A1, SLC22A23, SLC25A10, SLC25A11, SLC25A13, SLC25A28, SLC25A51, SLC26A7, SLC27A1, SLC27A4, SLC29A2, SLC33A2, SLC35B2, SLC38A10, SLC39A13, SLC3A2, SLC44A2, SLC4A11, SLC4A2, SLC50A1, SLC66A2, SLC6A9, SLC75A1, SLC7A4, SLC8A2, SLCO5A1, SLFN12, SLFN5, SLK, SMAD1, SMC4, SMCHD1, SMCO2, SMIM18, SMIM31, SNIP1, SNX16, SNX33, SOCS1, SOX4, SOX6, SP100, SP110, SP140, SP140L, SP4, SPAG9, SPATS2L, SPDYA, SPHK2, SPINT2, SPIRE1, SPIRE2, SPPL2B, SPR, SPRED1, SPRED2, SPRYD3, SPSB3, SQSTM1, SRF, SRFBP1, SRGAP1, SRSF1, SRSF3, SSH3, SSNA1, SSTR2, ST6GALNAC4, STAG1, STARD5, STAT1, STAT2, STK11, STK11IP, STK16, STK17B, STK25, STK36, STUB1, STX10, STX11, STX19, SUCO, SUFU, SUMF1, SUN2, SUSD2, SUZ12, SYNJ1, SYTL1, TAB1, TAB3, TAF1C, TAF1D, TAF4B, TAF6, TAF6L, TAFAZZIN, TAGAP, TBC1D10B, TBC1D15, TBC1D16, TBC1D22B, TBC1D2B, TBK1, TBL3, TCERG1, TCF7L2, TCIM, TCTA, TDRD7, TECPR1, TECR, TELO2, TENT4B, TENT5A, TENT5B, TEPSIN, TESC, TET2, TET3, TEX264, TEX29, TFRC, TG, TGS1, THAP11, THAP4, THBS1, THEM6, THEMIS2, THOP1, THRA, THSD7A, TIAM2, TICAM1, TIPARP, TKFC, TLE4, TLE5, TLK1, TLK2, TLR10, TLR3, TMC6, TMCC2, TMCO4, TMCO6, TMEM115, TMEM119, TMEM120A, TMEM125, TMEM129, TMEM134, TMEM140, TMEM143, TMEM147, TMEM150A, TMEM156, TMEM160, TMEM161A, TMEM171, TMEM179B, TMEM190, TMEM214, TMEM250, TMEM269, TMEM62, TMEM88, TMEM9, TNFAIP2, TNFAIP3, TNFAIP6, TNFRSF10D, TNFRSF9, TNFSF10, TNFSF13B, TNNT3, TOGARAM2, TOM1, TOP1, TOP3B, TOPORS, TOR1B, TOR2A, TPD52L1, TPRA1, TRA2A, TRA2B, TRAF7, TRANK1, TRAP1, TRIM14, TRIM21, TRIM22, TRIM25, TRIM3, TRIM36, TRIM38, TRIM5, TRIML2, TRIOBP, TRIP11, TRIP12, TRMT2A, TRPS1, TRPV4, TSC2, TSC22D2, TSC22D3, TSC22D4, TSLIG3C, TSPO, TSR3, TST, TTC36, TTYH3, TUBB3, TUBGCP2, TUBGCP6, TUFM, TUT7, TXK, TXNRD2, TYMP, TYW5, UBA2, UBA6, UBASH3A, UBE2L6, UBLCP1, UBQLNL, UBR5, UBTD1, UBXN6, UCKL1, UCP3, UGCG, ULK1, ULK3, UNC45A, UQCC3, UQCRC1, USF2, USP15, USP18, USP25, USP31, USP36, USP42, USP47, USP6NL, USP7, USP9X, USPL1, UTP15, UTRN, UVRAG, VAMP8, VASP, VAT1, VCPIP1, VEGFB, VILL, VIM, VMO1, VOPP1, VPS16, VPS51, VSIG2, VSTM2L, VWA1, WAC, WAPL, WARS1, WASHC4, WDFY1, WDFY4, WDR13, WDR33, WDR43, WDR83, WEE1, WFDC2, WFIKKN1, WIPI2, WNK4, WNT9A, WTAP, WWC2, XAB2, XAF1, XPO1, XPO6, XRN1, YIF1A, YIF1B, YIPF2, YIPF3, YPEL3, ZBP1, ZBTB10, ZBTB11, ZBTB2, ZBTB20, ZBTB21, ZBTB33, ZBTB38, ZBTB43, ZBTB45, ZC3H12C, ZC3H13, ZC3H4, ZC3H7A, ZC3HAV1, ZCCHC2, ZCCHC8, ZDHHC12, ZDHHC8, ZER1, ZFAND2B, ZFTRAF1, ZFYVE19, ZFYVE28, ZMYM3, ZNF14, ZNF140, ZNF184, ZNF205, ZNF267, ZNF274, ZNF292, ZNF317, ZNF358, ZNF385C, ZNF433, ZNF439, ZNF44, ZNF441, ZNF442, ZNF444, ZNF460, ZNF462, ZNF473, ZNF507, ZNF532, ZNF543, ZNF596, ZNF608, ZNF627, ZNF639, ZNF644, ZNF654, ZNF692, ZNF703, ZNF76, ZNF766, ZNF768, ZNF816, ZNF888, ZNF92, ZNFX1, ZNHIT2, ZNHIT6, ZNRD2, ZSWIM6, ZZZ3

Column: pbio.3001065.s010.xlsx-DEGs_Q_0_05_SCV_37C_Mck_37C-NAME
Genes (1457): ABCA2, ABCC10, ABCD4, ABCE1, ABHD14B, ABHD8, ABL2, ABTB1, ACADVL, ACAP3, ACHE, ACO1, ACSBG2, ACSL1, ACSS1, ACTN1, ACTN2, ACTR1A, ACTR1B, ADAM8, ADAR, ADCY6, ADGRG1, ADM5, ADRM1, AEBP2, AEN, AFF4, AGAP3, AGFG2, AGO2, AHCTF1, AHDC1, AIM2, AK1, AKAP9, AKR1A1, ALDH16A1, ALG1, ALKBH5, ALPK3, ALS2CL, AMOT, AMOTL2, AMPD2, ANAPC11, ANAPC2, ANG, ANGPT2, ANKK1, ANKLE2, ANKRD1, ANKRD12, ANKRD13D, ANKRD33B, ANKRD52, ANKRD65, ANKRD9, ANKS3, ANKS6, ANO8, ANPEP, AOC3, AP1G2, AP2A1, AP2M1, APEH, APOA1, APOBEC3A, APOBEC3B, APOBEC3F, APOBEC3G, APOL1, APOL2, APOL6, APRT, AQP3, ARAP1, ARAP2, ARF5, ARFGAP1, ARFGEF2, ARG2, ARHGAP21, ARHGAP9, ARHGEF1, ARHGEF38, ARID4B, ARIH1, ARL5B, ARMC6, ARRB1, ARRDC1, ARRDC3, ARVCF, ASB13, ASIC1, ASPSCR1, ATAD2B, ATAD3A, ATF3, ATF7IP, ATG16L2, ATG4B, ATOSA, ATP13A1, ATP13A2, ATP2B3, ATP6AP1, ATP6V1F, AVIL, AZI2, B3GALNT2, B3GNT9, BACH2, BAD, BATF, BATF2, BAZ1A, BAZ2B, BBC3, BCAP31, BCKDK, BCL2, BCL2L1, BCLAF1, BDKRB2, BHLHE41, BICDL1, BICDL2, BLNK, BLTP2, BLZF1, BMAL2, BMF, BMPR2, BPIFB1, BRAF, BRAT1, BRCA2, BRIP1, BRIX1, BTBD2, BTC, BTG1, BTLA, C11orf96, C15orf62, C17orf67, C1GALT1, C21orf91, C2CD4B, C6orf62, C9, CABP5, CACNA1I, CACNG4, CALCOCO1, CALCRL, CAMK2G, CAMSAP2, CAMSAP3, CAPN1, CAPN10, CAPN15, CARS2, CASP1, CASP8, CASS4, CBARP, CBLB, CBX7, CCAR1, CCDC106, CCDC107, CCDC116, CCDC117, CCDC124, CCDC184, CCDC194, CCDC40, CCDC66, CCDC68, CCDC69, CCDC93, CCM2, CCNC, CCNJ, CCNL1, CCNT2, CCNYL1, CCR1, CD14, CD164L2, CD274, CD2AP, CD38, CD55, CD83, CDAN1, CDC14A, CDC42BPG, CDIPT, CDK10, CDK17, CDK9, CDKAL1, CDKL5, CEMIP2, CENPT, CEP250, CEP350, CFAP73, CGAS, CGN, CHD1, CHD2, CHD7, CHD9, CHMP2B, CHPF2, CIAO2B, CIART, CIZ1, CLCN7, CLIC3, CLIP1, CLK1, CLK4, CLPP, CMPK2, CMTR1, CNKSR3, CNST, COG8, COL24A1, COL6A3, COL9A2, COLGALT1, COMMD2, COMMD5, COMT, COPE, COPS2, COPS6, CORO1B, COX14, CPAMD8, CPEB2, CPEB3, CPEB4, CPTP, CREB5, CREBBP, CREBRF, CRIP2, CRNKL1, CROCC, CSF1, CSF3, CSNK1A1L, CSNK1G2, CSRNP1, CTBP1, CTDSPL2, CTSD, CTSH, CTXN1, CUL4B, CUL7, CUL9, CWC22, CXCL10, CXCL11, CXCL2, CXCL3, CXCL9, CYB561A3, CYB5R1, CYB5R3, CYBA, CYLD, CYP27A1, CYSRT1, DAAM1, DAG1, DAPK3, DBNDD1, DCLRE1C, DCP1A, DCTN1, DCTN2, DCTN3, DCTPP1, DDIT3, DDRGK1, DDX54, DDX60, DDX60L, DEF8, DEGS2, DENND1B, DENND4A, DENND5A, DENND5B, DENND6B, DEXI, DGCR2, DGCR6L, DGKQ, DGKZ, DHX30, DHX36, DHX58, DLG4, DLX2, DMBT1, DNAAF3, DNAAF5, DNAAF8, DNAH14, DNAH17, DNAJB4, DNAJC25, DNASE1L1, DNASE2, DNM2, DOCK4, DOK4, DOLK, DPEP2, DPP7, DTX3L, DUOX2, DUOXA2, DUS1L, DUSP1, DUSP10, DUSP4, DVL1, DYNC2I2, DYRK1A, DYRK2, E2F3, E4F1, EDN1, EEA1, EGR1, EHBP1L1, EHD4, EIF2AK2, EIF2AK3, EIF4A1, ELF1, ELMO3, ELOB, ELP6, EMC10, EML2, EML3, EMSY, ENDOD1, ENDOG, ENGASE, ENO3, EPC1, EPC2, EPN1, EPN3, EPS8L2, EPSTI1, ERCC6L2, ERVH48-1, ESCO1, ESF1, ESPN, ESRRA, ESRRG, ETV7, EVA1B, EVI5, EVPL, EXOC3L1, EXOSC4, FAAP100, FAF2, FAM111A, FAM133B, FAM193A, FAM193B, FAM89B, FANCA, FAP, FASN, FASTK, FBN2, FBRSL1, FBXL15, FBXO2, FBXO38, FBXO39, FBXO44, FBXW7, FBXW9, FCGRT, FCSK, FERMT3, FGD2, FGF13, FHIP2B, FHOD1, FIBP, FKBP8, FLCN, FLYWCH1, FMR1, FNBP1, FNDC3A, FNDC3B, FNIP1, FNIP2, FNTA, FOLR1, FOSL1, FOXJ3, FOXO1, FOXO4, FOXP1, FPGS, FRAT1, FRMD3, FRS2, FRYL, FYTTD1, GAA, GABPB1, GADD45B, GADD45GIP1, GAL3ST1, GALNT18, GARIN4, GAS2L1, GAS2L3, GAS6, GBP1, GBP4, GBP5, GCA, GCHFR, GCM1, GCNA, GCNT4, GDF15, GET3, GFER, GGA1, GGT6, GGT7, GHDC, GIPC1, GIT1, GLP2R, GMNC, GMPR, GNA13, GNB4, GORAB, GPAA1, GPATCH2, GPBP1, GPR162, GPRC5C, GPS1, GPX1, GRHL3, GRIN3A, GRIP2, GSDMB, GSK3B, GSN, GSS, GTF2A1, GTF3C1, GTF3C4, GTF3C5, GTPBP2, GTPBP3, GUK1, GULP1, GYS1, H1-4, H2AC13, H2BC15, H2BC21, H2BC6, H2BC8, H3-3A, H3-3B, H3C10, H3C12, H3C6, H4C8, HACL2, HAGH, HAGHL, HAPSTR1, HCFC1R1, HDAC11, HDAC9, HDGFL2, HDX, HECTD3, HELQ, HELZ2, HERC5, HERC6, HES1, HESX1, HEXD, HGH1, HGS, HID1, HIP1R, HIVEP1, HIVEP2, HK1, HLF, HMG20B, HNRNPA3, HOOK2, HRAS, HS3ST2, HSH2D, HSP90B1, HSPA14, HSPA4L, HSPA5, HSPA6, HSPB1, HTR2B, HTRA2, HYCC2, ICAM1, ICAM2, IDH3B, IDH3G, IDO1, IDUA, IFI16, IFI27, IFI35, IFI44, IFI44L, IFI6, IFIH1, IFIT1, IFIT2, IFIT3, IFIT5, IFITM1, IFITM3, IFNB1, IFNL1, IFNL2, IFNL3, IGFBP2, IGFBP7, IKZF3, IL10RA, IL17RC, IL18RAP, IL32, IL4I1, IL6, IL6ST, ILK, INAVA, ING3, INO80, INPP5J, INPPL1, INTS1, INTS11, INTS5, INTS6, IPCEF1, IPO13, IQSEC1, IRAK2, IRF1, IRF2BPL, IRF5, ISG15, ISG20, ITGA3, ITGAM, ITGB8, ITLN2, ITPR1, ITSN2, JAK2, JAML, JMJD1C, JMJD8, JOSD2, JRK, JUN, KANK2, KAT2A, KAT6A, KAZN, KCNH3, KCNN1, KDM4B, KDM6B, KIAA2013, KIF1C, KIF27, KITLG, KLC2, KLC4, KLF10, KLF12, KLF6, KLHDC7B, KLHL17, KLHL21, KLHL22, KMO, KMT2E, KRABD5, LAGE3, LAMA2, LAMB2, LAMP3, LAP3, LARP4, LASP1, LATS1, LATS2, LCAT, LCOR, LCP2, LEMD3, LGALS9, LIFR, LLGL2, LMAN2, LNPEP, LNX1, LONRF3, LPIN3, LRIF1, LRP1, LRRC14, LRRC3, LRRC37B, LSMEM1, LSMEM2, LTBP1, LTK, LTV1, LYNX1, LYPD2, LYPLA2, LYST, LZTR1, LZTS3, MACC1, MAFF, MAGEF1, MAGI1, MAGIX, MAGOHB, MAML2, MAN1B1, MAN2B1, MAN2C1, MAP2K2, MAP3K1, MAP3K13, MAP3K14, MAP3K3, MAP3K4, MAP4K2, MAP4K3, MAPK3, MAPK8IP3, MAPKBP1, MARCKS, MAST3, MASTL, MB21D2, MBD3, MCOLN1, MCRS1, MCTP2, MCUB, MDM2, MED13, MED16, MED24, MEGF8, MERTK, METTL25B, METTL26, MIB2, MICAL2, MICALL2, MIDEAS, MIER1, MIF4GD, MIGA2, MINDY2, MINK1, MKLN1, MLKL, MLST8, MMP13, MMP25, MMS19, MOGS, MORC3, MOSPD3, MPG, MRC1, MROH1, MRPL14, MRPL28, MRPL34, MRPL41, MRPL55, MRPS26, MRPS34, MSLN, MT-ATP8, MT-ND3, MT2A, MTA1, MTG1, MTUS1, MUC1, MUS81, MX1, MX2, MXD4, MYCBP2, MYD88, MYH14, MYH3, MYO16, MYORG, MYOZ3, MYRFL, N4BP1, NAA15, NAA16, NAA38, NAA40, NAMPT, NAV2, NBEAL2, NBPF10, NCF1, NCF2, NCKAP5L, NCLN, NDUFB10, NDUFB7, NDUFS7, NDUFS8, NECAB3, NEDD4, NEDD4L, NEDD9, NEIL1, NELFB, NEXN, NFAT5, NFIL3, NFKB1, NFKB2, NFKBIA, NFKBIE, NFKBIZ, NHERF2, NHLH1, NHLRC4, NHSL3, NIBAN2, NID1, NIPBL, NLRC5, NLRX1, NME3, NMI, NOCT, NOL6, NOL8, NOP58, NOXA1, NOXO1, NPFFR2, NPHS1, NPM2, NPRL2, NR1D1, NR1D2, NR2F6, NR3C1, NR4A3, NR5A1, NR6A1, NSRP1, NT5C3A, NT5DC2, NTHL1, NUAK2, NUB1, NUBP2, NUDT16L1, NUFIP2, NUP153, NWD2, NYAP1, OAS1, OAS2, OAS3, OASL, OAZ1, ODC1, OGA, OMP, OOSP3, OPLAH, OPTN, OR2B6, OR52N4, OSBPL7, OSM, OTUB1, OVOL1, OXTR, P4HTM, PACS2, PAFAH1B3, PARD6A, PARP10, PARP12, PARP14, PARP8, PARP9, PATL1, PATL2, PAXBP1, PBXIP1, PC, PCDH1, PCDH17, PCF11, PCGF5, PCIF1, PDCD1LG2, PDE10A, PDE4A, PDE4D, PDK2, PDLIM3, PDP1, PER1, PER2, PER3, PGAP6, PGLS, PGP, PGS1, PHACTR4, PHB1, PHC3, PHETA1, PHF11, PHF20, PHIP, PHLPP1, PHLPP2, PI4K2B, PIDD1, PIGA, PIGQ, PIGR, PIH1D1, PIK3AP1, PINK1, PIP4K2A, PIP5K1A, PKD1, PKM, PKN2, PLA2G4C, PLAAT2, PLAU, PLAUR, PLCD1, PLD3, PLEKHG2, PLEKHJ1, PLIN3, PLK2, PLOD1, PLPP1, PLSCR1, PLXND1, PMAIP1, PML, PMM1, PMVK, PNKD, PNKP, PNPLA2, PNPLA6, PNPT1, PNRC1, POLD1, POLR3H, POLRMT, POMGNT2, POMT1, POR, POU2F2, PPIG, PPIL4, PPM1D, PPM1J, PPM1K, PPP1R12A, PPP1R12C, PPP1R15A, PPP1R15B, PPP1R16B, PPP2R2A, PPP4R1, PPP4R2, PPP4R3A, PPP4R3B, PPP6R1, PPP6R2, PRADC1, PRDX2, PRICKLE1, PRKCH, PRPH, PRR12, PRR36, PRRG2, PRRT3, PRSS36, PSCA, PSD, PSD3, PSKH1, PSMB5, PTBP2, PTCH1, PTGS2, PTK7, PTOV1, PTPN23, PTRHD1, PWWP3A, PYGM, QKI, RAB11B, RAB11FIP5, RAB1B, RAB21, RAB26, RAB30, RABEP1, RABEP2, RABGAP1L, RABL6, RAMP1, RANBP2, RAPGEF2, RASEF, RASGEF1B, RASGRF1, RASGRP3, RASSF10, RAVER1, RBBP6, RBM11, RBM25, RBM26, RBM27, RBM39, RBM48, RBMS1, RBMXL1, RC3H1, REEP4, REL, RELB, RELN, RESF1, RETREG2, RETSAT, REV1, REV3L, REX1BD, RGS1, RHOT2, RHPN1, RICTOR, RIF1, RIGI, RILPL2, RIOK3, RIPK2, RIT1, RLF, RLIM, RND3, RNF103, RNF111, RNF123, RNF144B, RNF166, RNF167, RNF213, RNF215, RNF26, RNPEPL1, RORA, RORB, RPF2, RPS19BP1, RPUSD1, RSAD1, RSAD2, RSBN1L, RSF1, RSRC2, RTP4, RUFY4, SACK1E, SAMD4A, SAMD9, SAMD9L, SAMTOR, SBF1, SCAF8, SCAMP2, SCAND1, SCAP, SCGB3A1, SCLT1, SCNN1A, SCO2, SCRN2, SEC24A, SEMA3A, SEMA4C, SEMA4G, SENP1, SENP6, SEPTIN4, SERF2, SERINC2, SERPINA3, SERTAD2, SETD2, SETX, SFXN3, SFXN5, SGSM2, SH2B1, SH2B3, SH3BP5L, SH3GLB2, SHARPIN, SHD, SHFL, SHKBP1, SIGIRR, SIPA1, SIRPB2, SIRT1, SKIL, SLC12A9, SLC15A3, SLC16A12, SLC16A13, SLC19A2, SLC22A1, SLC22A23, SLC25A10, SLC25A11, SLC25A13, SLC25A28, SLC25A51, SLC26A7, SLC27A1, SLC27A4, SLC29A2, SLC33A2, SLC35B2, SLC38A10, SLC39A13, SLC3A2, SLC44A2, SLC4A11, SLC4A2, SLC50A1, SLC66A2, SLC6A9, SLC75A1, SLC7A4, SLC8A2, SLCO5A1, SLFN12, SLFN5, SLK, SMAD1, SMC4, SMCHD1, SMCO2, SMIM18, SMIM31, SNIP1, SNX16, SNX33, SOCS1, SOX4, SOX6, SP100, SP110, SP140, SP140L, SP4, SPAG9, SPATS2L, SPDYA, SPHK2, SPINT2, SPIRE1, SPIRE2, SPPL2B, SPR, SPRED1, SPRED2, SPRYD3, SPSB3, SQSTM1, SRF, SRFBP1, SRGAP1, SRSF1, SRSF3, SSH3, SSNA1, SSTR2, ST6GALNAC4, STAG1, STARD5, STAT1, STAT2, STK11, STK11IP, STK16, STK17B, STK25, STK36, STUB1, STX10, STX11, STX19, SUCO, SUFU, SUMF1, SUN2, SUSD2, SUZ12, SYNJ1, SYTL1, TAB1, TAB3, TAF1C, TAF1D, TAF4B, TAF6, TAF6L, TAGAP, TBC1D10B, TBC1D15, TBC1D16, TBC1D22B, TBC1D2B, TBK1, TBL3, TCERG1, TCF7L2, TCIM, TCTA, TDRD7, TECPR1, TECR, TELO2, TENT4B, TENT5A, TENT5B, TEPSIN, TESC, TET2, TET3, TEX264, TEX29, TFRC, TG, TGS1, THAP11, THAP4, THBS1, THEM6, THEMIS2, THOP1, THRA, THSD7A, TIAM2, TICAM1, TIPARP, TKFC, TLE4, TLE5, TLK1, TLK2, TLR10, TLR3, TMC6, TMCC2, TMCO4, TMCO6, TMEM115, TMEM119, TMEM120A, TMEM125, TMEM129, TMEM134, TMEM140, TMEM143, TMEM147, TMEM150A, TMEM156, TMEM160, TMEM161A, TMEM171, TMEM179B, TMEM190, TMEM214, TMEM250, TMEM269, TMEM62, TMEM88, TMEM9, TNFAIP2, TNFAIP3, TNFAIP6, TNFRSF10D, TNFRSF9, TNFSF10, TNFSF13B, TNNT3, TOGARAM2, TOM1, TOP3B, TOPORS, TOR1B, TOR2A, TPD52L1, TPRA1, TRA2A, TRA2B, TRAF7, TRANK1, TRAP1, TRIM14, TRIM21, TRIM22, TRIM25, TRIM3, TRIM36, TRIM38, TRIM5, TRIML2, TRIOBP, TRIP11, TRIP12, TRMT2A, TRPS1, TRPV4, TSC2, TSC22D2, TSC22D3, TSC22D4, TSLIG3C, TSPO, TSR3, TST, TTC36, TTYH3, TUBB3, TUBGCP2, TUBGCP6, TUFM, TUT7, TXK, TXNRD2, TYMP, TYW5, UBA2, UBA6, UBASH3A, UBE2L6, UBLCP1, UBQLNL, UBR5, UBTD1, UBXN6, UCKL1, UCP3, UGCG, ULK1, UNC45A, UQCC3, UQCRC1, USF2, USP15, USP18, USP25, USP31, USP42, USP47, USP6NL, USP7, USP9X, USPL1, UTP15, UTRN, UVRAG, VAMP8, VASP, VAT1, VCPIP1, VEGFB, VILL, VIM, VMO1, VOPP1, VPS16, VPS51, VSIG2, VSTM2L, VWA1, WAC, WAPL, WARS1, WASHC4, WDFY1, WDFY4, WDR13, WDR33, WDR43, WDR83, WEE1, WFDC2, WFIKKN1, WIPI2, WNK4, WNT9A, WTAP, WWC2, XAB2, XAF1, XPO1, XPO6, XRN1, YIF1A, YIF1B, YIPF2, YIPF3, YPEL3, ZBP1, ZBTB10, ZBTB11, ZBTB2, ZBTB20, ZBTB21, ZBTB33, ZBTB38, ZBTB43, ZBTB45, ZC3H12C, ZC3H13, ZC3H4, ZC3H7A, ZC3HAV1, ZCCHC2, ZCCHC8, ZDHHC12, ZDHHC8, ZER1, ZFAND2B, ZFTRAF1, ZFYVE19, ZFYVE28, ZMYM3, ZNF14, ZNF140, ZNF184, ZNF205, ZNF267, ZNF274, ZNF292, ZNF317, ZNF358, ZNF385C, ZNF433, ZNF439, ZNF44, ZNF441, ZNF442, ZNF444, ZNF460, ZNF462, ZNF473, ZNF507, ZNF532, ZNF543, ZNF596, ZNF608, ZNF627, ZNF639, ZNF644, ZNF654, ZNF692, ZNF703, ZNF76, ZNF766, ZNF768, ZNF816, ZNF888, ZNF92, ZNFX1, ZNHIT2, ZNHIT6, ZNRD2, ZSWIM6
